Paper: PMC13645616
Gene lists read by software from the paper's tables and supplementary files (Rummagene). Names were converted to human gene symbols, whatever the organism studied; row order is not kept.

Column: 41592_2026_3225_MOESM4_ESM.xlsx-Supplementary_Table_2-Unnamed_3
Genes (415): RFXANK SLC46A1 PMS2 SH2D1A TREX1 CYBA TBX21 DNASE1L3 PRF1 VPS45 FOXN1 EFL1 ICOS EPG5 FANCD2 PTEN IRF2BP2 CSF2RB TFRC C1QA GINS1 STX11 TYK2 RELB MYSM1 TRIM22 IFNGR2 KMT2D REL CD79B INO80 CCBE1 CLPB XRCC2 MS4A1 TGFB1 MRTFA FOXP3 FCGR3A BLM TNFAIP3 CIB1 AP1S3 PIK3CD IL12RB1 VPS13B IRF7 CARMIL2 POLR3F CD70 IL10RB MAP1LC3B2 STAT2 RFX5 SKIC2 TERT NSMCE3 TNFRSF13B PEPD ERCC4 C3 CEBPE COPA WWTR1 CYBB PAX1 CFHR1 SLC29A3 FANCG FERMT3 CTSC PTPRC BRCA2 MEFV SP110 FANCB IL2RA G6PC3 C9 STXBP2 RNASEH2B UNC93B1 TAP1 TNFSF12 MAPK8 FADD ADA2 NFKBIA CXCR4 UBE2T OSTM1 JAK1 OAS1 C1QC TGFBR2 TMC8 TOP2B IL17F RAC2 TNFSF11 NFKB1 IFNAR1 CDC42 CFHR3 RNASEH2A FAT4 DNASE2 SAMD9L IL10 FANCC FCHO1 SAMD9 SEC61A1 JAGN1 POLD1 TNFRSF4 IFNAR2 C2 DOCK8 ICOSLG TNFRSF13C CFHR2 IL17RA IRAK4 NCSTN CD247 KMT2A NLRC4 MSN FANCI IL6ST CDCA7 POLD2 RAB27A SRP72 TCN2 NLRP1 CD19 SERPING1 PGM3 POLE IKBKB SLC35C1 SH3KBP1 BRCA1 TNFRSF11A FPR1 CD27 CD81 IL21 MCM4 LCK IGLL1 TBK1 CYBC1 ITCH USB1 IL6R PSEN1 ZAP70 MAGT1 CFH TP53 C5 FCN3 C1R TICAM1 MVK RANBP2 FAAP24 SPPL2A CD3G PSMB8 NCF4 BLNK CFTR AICDA DNAJC21 FANCF LAT RHOH DEF6 STIM1 DCLRE1C PARN PSMG2 STK4 IL18BP AIRE FASLG MSH6 IL12RB2 GFI1 TAPBP SNX10 TPP2 C7 LIG4 RFWD3 CD40LG CTPS1 RORC WDR1 SH3BP2 RNASEH2C LYST IFNG PRKCD CSF2RA BCL10 NOP10 ELANE XIAP MASP2 POLA1 CD59 UBA1 CTC1 TTC7A CD3E TRAF3 IKBKG MTHFD1 TMC6 TNFSF13 ATP6AP1 STAT1 WRN ZBTB24 CD3D POLR3A ISG15 IRF4 CASP10 RAG1 IL2RG SOCS1 ATG4A NHP2 CLCN7 GATA2 PNP CARD14 WRAP53 NCF1 NOS2 TET2 SLX4 C8A IL2RB CFD RIPK1 POLE2 CTNNBL1 NFE2L2 FANCA STAT5B TRNT1 RNF168 RAD51 UNC13D SLC37A4 PRKDC JAK3 CFHR4 LRBA B2M UNG CFP SMARCD2 CASP8 KDM6A MOGS SAMHD1 CHD7 MAD2L2 BACH2 HMOX1 ORAI1 ARPC1B STING1 SLC7A7 THBD TCF3 NLRP12 STN1 LPIN2 HELLS CFI IL17RC IKZF1 NFAT5 RTEL1 SKIC3 PSENEN MCM10 PALB2 RNF31 NBAS LSM11 RBCK1 TRAF3IP2 IRAK1 CD8A TLR3 HYOU1 IL12B FERMT1 PIK3CG ERBIN ITK IL7R DOCK2 MALT1 BRIP1 PLCG2 SMARCAL1 HAX1 ADA DKC1 PIK3R1 IL10RA STAT3 ACD CFHR5 RELA IL36RN RASGRP1 MYD88 BCL11B CSF3R ARHGEF1 BTK OTULIN WIPF1 CORO1A CIITA C4B TGFBR1 FNIP1 SRP54 TCIRG1 WAS AP3D1 LCP2 DBR1 RPSA IL1RN ATM POLR3C IRF8 C6 TNFRSF1A CFB C8B ADAR ITGB2 SLC39A7 FANCM APOL1 CD55 SEMA3E IRF9 IRF3 LIG1 NOD2 PLEKHM1 TNFRSF9 ACTB NCF2 TINF2 RFXAP CARD11 NFKB2 MAP3K14 TAP2 AK2 NCKAP1L ALPI C8G C1S HAVCR2 RAD51C USP18 IFNGR1 ADAM17 ERCC6L2 DNMT3B CARD9 TIRAP IFIH1 FAS EXTL3 NBN SBDS NHEJ1 LAMTOR2 CD40 C1QB PSTPIP1 CD79A G6PD CR2 FANCE CD46 IL21R ZNF341 CTLA4 AP3B1 IL23R NLRP3 C4A ACP5 SPINK5 RAG2

Column: 41592_2026_3225_MOESM4_ESM.xlsx-Supplementary_Table_4-Unnamed_3; 41592_2026_3225_MOESM4_ESM.xlsx-Supplementary_Table_8-Supplementary_Table_8_Probe_sequences_for_TEQUILA-seq_congenital_disorders_of_glycosylation_CDG_gene_panel
Genes (466): PMM2 ARV1 PIGQ A4GNT B4GALNT1 B3GNT2 MAN2B1 C1GALT1C1 GAL3ST4 PIGO SEC23B MGAT4B ARSA NDST3 SPACA5 ALG14 PAPSS2 UGGT2 SAR1B GOSR2 GBA3 GANC ABO EDEM3 B4GALNT2 B4GALT1 PIGZ SLC35B4 CHST6 AMY2B CTSA NEU1 ENGASE B4GALT5 POMGNT2 PIGP ST6GAL1 B3GNT6 NPL HS3ST1 PIGX HS6ST2 CHST13 ST3GAL2 TRAPPC6B MGAM COG3 TMTC1 GXYLT1 FBP2 G6PC3 DPY19L1 NEU2 GM2A OGT EXTL1 HAS1 PIGG UST CHST9 SGSH B3GLCT PIGA CHST7 SLC35B3 KHK ATP6V1E1 EXTL2 FUT1 ALG6 UGT2A1 FUT7 GCNT2 GALNT10 TMTC4 PIGV UGP2 SSR4 OGA GLB1L2 UGT1A5 GBE1 B3GNT4 HYAL1 MAN2A1 GALNT12 XYLT1 MAN1B1 GALNT2 G6PC2 LYZ PGAP4 GALNT17 GALNT5 MGAT5 POGLUT3 ALG5 POMT1 GALNT6 NANS TREH EXTL3 ALG2 GALNT9 HPSE MANBA FBP1 MAN2B2 FUT6 ATP6AP2 DSEL PIGW MPI POFUT4 TPST2 LYZL1 AMY2A MFNG ACER1 CHST10 VMA12 ST8SIA6 HS6ST3 STX5 EOGT SLC37A4 SEC23A CHST8 TGDS MANEA GLT6D1 GALNT11 MANEAL ASAH1 CANT1 B3GAT1 POFUT2 CTBS KL PGM3 ALG8 DDOST AMY1B B3GNT7 UGT1A1 GCNT4 HS3ST2 B4GALT2 COLGALT1 UGT1A9 GALC DPM2 B4GALNT4 GPAA1 NDST4 CHST11 B3GALT6 MAN2C1 COG5 SLC35C1 NEU3 PGGHG TRIP11 UGT1A6 B3GALNT1 SI LCT B3GNT3 HEXD ARCN1 FUT5 CHPF GFUS GANAB CHST5 GALNTL6 XYLT2 GBA1 CAD B3GAT2 DPM1 PIGT LYZL4 UGT2A2 ATP6AP1 GALNTL5 PIGN SLC35B2 COG1 ALG3 UGCG FKTN GALNT16 PIGH CHST1 GMPPB FUCA1 ST8SIA5 COPB2 COLGALT2 CHID1 COG8 TRAPPC12 ST6GALNAC6 B3GNT8 GXYLT2 LYG2 HPSE2 AOAH VMA22 POFUT1 ST3GAL5 GBGT1 SLC35A1 FUT3 C1GALT1 G6PC1 B3GALT1 LCTL GPCPD1 HYAL3 B4GALT3 GALNT13 ASAH2 COG2 ALG12 GYS2 TRAPPC11 AADAC AMY1A LARGE1 DOLK CHI3L2 COG6 PFKFB3 SRD5A3 PFKFB2 TMTC2 NGLY1 GNPDA1 FUT4 FUT2 GALNT8 B3GALT2 HYAL4 PGAP1 ST8SIA2 COPB1 MGAT2 DPM3 B4GAT1 B3GALNT2 PIGY NDST2 UGGT1 GNPDA2 GLA LARGE2 MAGT1 ST6GALNAC5 FUT9 GYS1 CHST14 SPACA3 JAGN1 IDS ALG10B LIPA HEXA PGAP3 MGAT1 ATP6V0A2 SMPD3 DSE ALG9 HS6ST1 GLB1L GLB1 ST6GAL2 NUS1 GALNT3 DPY19L3 ST6GALNAC2 CHI3L1 PIGF LFNG CRPPA PGAP2 ALDOB ST6GALNAC4 RFT1 EXT1 FAM20B GALNS SSR3 POFUT3 HS3ST6 GYG1 HS3ST5 ALG13 ST8SIA3 NAGA GNE GCNT7 NEU4 CHST2 ST3GAL3 POC1B-GALNT4 MGAT4A CSGALNACT2 OSTC ST6GALNAC1 TMTC3 POGLUT1 GBA2 LYZL2 GAL3ST2 OVGP1 EDEM1 B3GALT4 LYG1 GUSB HS3ST3A1 SLC9A7 SEC63 ST3GAL6 GAL3ST3 FUCA2 HAS3 DPAGT1 CHST4 PIGS CAMLG GET3 MGAT4D A3GALT2 ST6GALNAC3 TRAPPC9 RXYLT1 FKRP SLC26A2 TPST1 STT3A GALNT1 ARSB ALG10 B4GALT6 PIGB CHIA GALT GALNT18 TMEM165 POMK HS2ST1 KLB GPLD1 COG7 TREX1 MGAM2 CHIT1 NDST1 SMPD1 SPAM1 SLC35A2 ALG11 EDEM2 PIGU AGA MPDU1 IDUA SLC3A1 HS3ST3B1 MOGS AMY1C PIGL SEC24D CSGALNACT1 GNPTAB STT3B GALNT15 HYAL2 DPY19L2 TUSC3 SLC35B1 B3GNT9 NT5M POGLUT2 MAN1A1 ST3GAL4 CHST12 ST8SIA1 MGAT5B GFPT1 SLC35D1 HAS2 MYORG PIGC NAGLU PRKCSH CHSY1 SLC35A3 SLC39A8 APEH GAA UGT8 HEXB PIGK LYZL6 MGAT4C ATP6V1A GALNT7 GCNT3 MAN1A2 ARSG CHST15 VMA21 B3GNT5 CHST3 NAGPA SLC3A2 VPS13B RFNG DPY19L4 COG4 ARSI GALNT14 GLCE MGAT3 PIGM AGL POMGNT1 DHDDS COPA GALE ALG1 GAL3ST1 XXYLT1 SLC35D2 ST3GAL1 B4GALT4 ST8SIA4 B3GAT3 B3GALT5 CHSY3 MAN2A2 POMT2 GET4 B4GALNT3 UGDH GNPNAT1 SLC10A7 GCNT1 EXT2 GMPPA PGM1 BPNT2 FUT8 B4GALT7 FCSK GLB1L3 A4GALT HS3ST4 MAN1C1 UGT2A3 CHPF2 GALNT4

Column: 41592_2026_3225_MOESM4_ESM.xlsx-Supplementary_Table_5-Unnamed_3; 41592_2026_3225_MOESM4_ESM.xlsx-Supplementary_Table_9-Supplementary_Table_9_Probe_sequences_for_TEQUILA-seq_primary_mitochondrial_diseases_PMD_gene_panel
Genes (359): ETFDH TPK1 ALAS2 NDUFS1 HMGCS2 MRPL12 PC PRKAG2 NDUFS7 NDUFA10 MGME1 DNA2 TSFM LYRM4 LAMP2 ABCB7 CARS2 NGLY1 CHCHD10 TMEM126B GATB PNPLA8 COQ6 NDUFS2 PET100 FLAD1 COXFA4 SLC25A38 TIMM50 YARS2 ATP5F1E FH LRPPRC NDUFB10 IDH3B COX15 QRSL1 LARS1 BCS1L MRPL40 LIPT1 COASY C19orf12 HIBCH COX16 SLC25A26 XPNPEP3 PITRM1 NDUFV1 TWNK ATP5F1D CYCS MRPS2 ABAT COX6B1 MIPEP SUCLG2 SLC25A4 OPA3 NFU1 SCO1 COX4I2 L2HGDH TREX1 IBA57 TMEM70 SFXN4 MRPS25 LMBRD1 ETFA HSD17B10 GAMT MTHFD1 TRMT5 NDUFS4 BAG3 NDUFA9 UQCC2 GLDC SUCLA2 RARS1 TRNT1 RARS2 OTC TRMT10C SLC25A10 TRIT1 GATM ATP7B GLRX5 TANGO2 STAT2 TK2 STXBP1 PTCD3 GDAP1 DNAJC30 AGK ACAT1 SLC39A8 ISCA2 WDR45 HLCS TRMU CYC1 MRPS7 TXN2 C1QBP AK2 CPT2 AIFM1 NDUFA6 PDHB SDHB SACS NDUFB9 ACO2 MTRFR HADHA NDUFA11 ISCA1 RANBP2 SUGCT HARS2 MFN2 NDUFAF3 FASTKD2 GARS1 SLC6A8 PET117 UQCRQ COA3 SLC19A2 SPG7 SLC7A13 PINK1 SLC25A46 ELAC2 NDUFB3 RMND1 ERAL1 MECR NDUFAF6 FOXRED1 IARS2 TOP1MT COQ2 COA5 OPA1 NDUFA1 ATP5MK CPT1A TIMMDC1 MICU1 MIEF2 HADHB PDK3 TTC19 COQ8B ATAD3A CPS1 COQ8A AMPD1 HMGCL TUFM PMPCB ALDH3A2 MRPL44 GFER APTX IFIH1 TARS2 LIAS ACAD9 NARS2 RRM2B NDUFA13 DES SARS2 PPA2 GCDH SLC22A5 COX5A OXCT1 TYMP UQCC3 SCN1A ATP5PO MDH2 SDHC SLC25A22 GYG2 COX10 COA6 PCK2 NDUFS6 WARS2 FARS2 NDUFC2 MICOS13 MTPAP COA8 RNASEH2B CLPP MPC1 TMEM126A COX20 TAMM41 RNASEH2A COQ9 NDUFS8 PARS2 SLC25A15 AFG3L2 MRPS16 TAFAZZIN HTRA2 CA5A POLG MRPS28 NDUFA2 IDH2 LARS2 LONP1 COQ4 DNAJC19 COX8A UQCRH CEP89 MTO1 SLC19A3 WFS1 NDUFV2 SLC25A21 COQ7 PDHA1 PANK2 SCO2 HSPD1 FDX2 COX6A2 MRPS14 NFS1 NDUFAF8 PCCA SUCLG1 COX6A1 DLD BOLA3 NDUFS3 SDHD AARS2 MRPS22 ECHS1 RNASEH1 NDUFAF5 NR2F1 CLPB AMT GTPBP3 TOP3A POLG2 MPV17 BTD ATP5F1A PNPT1 COA7 NADK2 COX4I1 ADAR NDUFB11 NUP62 PCCB SURF1 UQCRC2 MPC2 YME1L1 NDUFB8 PRORP LIG3 TACO1 MFF NDUFA8 C2orf69 REEP1 SLC25A32 NDUFAF4 SERAC1 MTFMT COX14 AASS NSUN3 SLC52A2 PNKD KARS1 NUBPL DARS2 PMPCA UQCRFS1 SLC52A3 D2HGDH ISCU PUS1 SDHAF1 GFM1 OGDH PDP1 SDHA ETHE1 ATPAF2 SLC25A42 LYRM7 TIMM8A SLC25A19 SLC25A20 ETFB MRPS23 SLC25A3 UQCRB SLC25A1 GATC COX7B ACACA NDUFAF7 SLC25A13 AUH DGUOK CRLS1 EARS2 GFM2 SLC25A12 QARS1 SPAST RNASEH2C NDUFB7 HCCS NAXE PDSS1 MARS2 LIPT2 PDSS2 DNM1L MRM2 POLRMT TIMM22 NDUFA12 NDUFAF1 MRPS34 TFAM SAMHD1 FBXL4 TRAP1 ATP5F1B DLAT MRPL3 NDUFAF2 PDHX MSTO1 VARS2

Column: 41592_2026_3225_MOESM4_ESM.xlsx-Supplementary_Table_6-Unnamed_1
Genes (20): SUCLG1 PIGN YARS2 POLG AFG3L2 TRMU PMM2 TRIT1 RMND1 BCS1L TWNK FBXL4 NUBPL OPA1 DLD ECHS1 MPV17 NDUFS1 SURF1 ALG3
